Paper: PMC12403490
Gene lists read by software from the paper's tables and supplementary files (Rummagene). Names were converted to human gene symbols, whatever the organism studied; row order is not kept.

Column: 12935_2025_3955_MOESM1_ESM.xlsx-ST1-Unnamed_2
Genes (93): AHNAK, ANKZF1, AP2A1, AP2B1, AP2M1, ARHGEF1, BTF3L4, BUD31, CC2D1A, CHD4, CNBP, CYFIP2, DARS1, DDX23, DDX42, DENR, DIP2B, DNMT1, EIF3B, EIF3C, EIF3D, EIF3E, EIF3F, EIF3H, EIF3I, EIF3K, EIF3L, EIF3M, ESRP1, FAM120A, FAM50A, FHOD1, FTSJ3, GNL1, HDGFL2, HDLBP, HNRNPH3, HSD17B4, KIF5B, LAD1, LARP1, LARP4B, LLGL2, LRPPRC, LRRC47, MAGED2, MARCKS, MCM5, MCTS1, MSH2, MSH6, NSUN2, NUCKS1, NUMB, PAK4, PAWR, PDIA5, PFKL, PFKP, PPP1R12A, PPP1R13L, PREX1, PRKCI, PSPC1, PURA, PURB, PYM1, RECQL, RPA1, RPA3, RRBP1, SEPTIN11, SEPTIN7, SEPTIN9, SLIRP, SND1, SNRPA, SNX27, SRGAP1, SRP72, SRSF1, TACO1, TCERG1, TJP2, TRIM25, TRIR, UPF1, USP8, VASP, WASL, WDHD1, ZNF185, ZRANB2

Column: 12935_2025_3955_MOESM3_ESM.xlsx-Up_and_down_proteins-Gene_name
Genes (1487): AACS, AAMP, AARS2, AARSD1, AASDHPPT, ABAT, ABCB10, ABCG2, ABHD11, ABHD16A, ACAA1, ACAA2, ACACA, ACADM, ACADSB, ACADVL, ACAT1, ACAT2, ACBD3, ACO2, ACOT1, ACOT7, ACOT9, ACOX1, ACP1, ACSL1, ACSL3, ACSL4, ACSS2, ACTA1, ACTN1, ACY1, ADAM15, ADI1, ADNP, ADSL, ADSS2, AFG3L2, AGPS, AGR2, AGTRAP, AHNAK, AHNAK2, AHSA1, AIF1L, AIFM1, AIP, AK2, AK4, AKR1B1, AKR1C3, AKT1, ALAD, ALDH1B1, ALDH1L2, ALDH4A1, ALDH5A1, ALDH6A1, ALDH7A1, ALG1, ALG5, ALOX15B, ALYREF, ANP32E, ANPEP, ANXA1, ANXA2, ANXA3, ANXA5, ANXA6, ANXA7, AP1B1, AP1G1, AP1G2, AP1M2, AP1S1, AP2A2, APOO, APRT, ARF5, ARF6, ARFGAP2, ARHGAP1, ARHGAP35, ARHGDIB, ARHGEF1, ARHGEF2, ARHGEF7, ARL1, ARL3, ARL8B, ARMC10, ARMCX3, ARPC5, ASMTL, ASNS, ASPH, ASS1, ATAD2, ATAD3A, ATIC, ATOX1, ATP13A1, ATP1A1, ATP1B1, ATP1B3, ATP2A3, ATP2B1, ATP5IF1, ATP6AP1, ATP6AP2, ATP6V1B2, ATP6V1C1, ATXN10, AUP1, BAG2, BAG3, BAG6, BAIAP2, BANF1, BASP1, BAZ1A, BAZ1B, BCAM, BCAP31, BCAS2, BCKDHA, BCL2L13, BCS1L, BID, BLVRB, BOLA2, BOP1, BPNT1, BROX, BSG, BUD23, BZW2, C1orf116, CA12, CA2, CAB39, CAD, CALD1, CALM3, CAMK2D, CAND1, CAP1, CAP2, CAPG, CAPN1, CAPN2, CAPNS1, CAPRIN1, CAPZA2, CARS1, CARS2, CASK, CASP1, CASP3, CASP6, CAST, CAT, CAV1, CAVIN1, CAVIN2, CAVIN3, CBFB, CBR1, CBS, CBX1, CBX3, CBX5, CCDC47, CCDC50, CCDC6, CCT3, CCT6A, CD151, CD276, CD2AP, CD2BP2, CD44, CD47, CD59, CD82, CDC37, CDC73, CDCP1, CDH1, CDIPT, CDK1, CDK11B, CDK2, CDK4, CDK5, CDK6, CEP170, CERS2, CES2, CETN2, CFDP1, CFL1, CFL2, CHD1L, CHD4, CHERP, CHLSN, CHMP1A, CHMP3, CHP1, CIAO1, CIAPIN1, CIRBP, CKAP4, CLDN3, CLIC3, CLIC4, CLN6, CLPB, CLPTM1, CLPTM1L, CLTA, CLTC, CLUH, CMBL, CMPK1, CMTR1, CNDP2, CNN2, CNOT12, CNP, CNPY3, COA3, COASY, COIL, COL17A1, COLGALT1, COMT, COPG2, COPS7A, COQ9, CORO1B, CORO1C, COTL1, COX4I1, COX5A, COX5B, COX6B1, COX6C, COX7A2L, COXFA4, CPD, CPNE1, CPNE3, CPT1A, CPT2, CPVL, CRABP1, CRABP2, CRYBG1, CS, CSDE1, CSK, CSRP1, CSTA, CSTF2, CTNNBL1, CTNND1, CTPS1, CTPS2, CTR9, CTSA, CTSB, CTSC, CTSD, CTSH, CTSZ, CUL4A, CUL4B, CWF19L1, CYB5A, CYB5R3, CYC1, CYCS, CYRIB, DAGLB, DBI, DBR1, DBT, DCPH1, DCPS, DCTD, DCTN3, DCTPP1, DDAH2, DDB1, DDT, DDX19A, DDX20, DDX23, DDX27, DDX39A, DDX41, DDX46, DDX47, DDX5, DDX50, DDX6, DERA, DERL1, DGKA, DHCR24, DHFR, DHPS, DHRS4, DHRS7, DHTKD1, DHX29, DHX36, DHX38, DHX9, DIABLO, DIAPH1, DIDO1, DIP2B, DIS3, DLAT, DLD, DNAAF5, DNAJA1, DNAJB6, DNAJC1, DNAJC11, DNAJC2, DNAJC3, DNAJC9, DNM1L, DNM2, DNMT1, DNPEP, DPP3, DPP9, DPYSL2, DPYSL3, DRAP1, DRG1, DSG2, DSG3, DSP, DST, DTD1, DUT, DYNC1H1, DYNC1I2, DYNC1LI2, DYNLT1, ECHDC1, ECHS1, ECI1, ECPAS, EDC4, EDF1, EEF1A1, EEF1A2, EEF1E1, EFHD2, EFTUD2, EGFR, EHD2, EHD4, EIF1, EIF2AK2, EIF2B1, EIF2B3, EIF2B4, EIF2B5, EIF2D, EIF2S2, EIF3B, EIF3J, EIF4A2, EIF4B, EIF6, ELAC2, ELAPOR1, EMC2, EMC3, EMC7, EML2, EML4, ENAH, ENO1, EPCAM, EPHA2, EPRS1, EPS15L1, ERC1, ERGIC1, ERGIC3, ERI3, ERLIN1, ERLIN2, ERP29, ESD, ESRP1, ETHE1, EXD2, EXOC2, EXOSC5, F11R, FABP5, FADS2, FAF2, FAH, FAHD2A, FAM114A2, FAM50A, FAM91A1, FANCI, FAR1, FASN, FASTKD4, FBL, FBLIM1, FBP1, FBXL18, FBXO22, FDPS, FECH, FEN1, FERMT1, FH, FHL1, FHL2, FIS1, FKBP15, FKBP1A, FKBP3, FKBP4, FKBP5, FLAD1, FLII, FLNB, FLOT1, FLOT2, FLYWCH2, FNTA, FOXK1, FSCN1, FTH1, FTSJ3, FUNDC2, FUT8, G6PD, GAA, GADD45GIP1, GAK, GALE, GALK1, GALK2, GALNT2, GALNT3, GALNT6, GATA3, GATAD2B, GATD3, GBE1, GBF1, GCA, GCDH, GCLC, GCLM, GCN1, GDI1, GDI2, GEMIN4, GET3, GET4, GFM1, GFUS, GGCT, GGH, GIGYF2, GIPC1, GLA, GLB1, GLO1, GLS, GLUD1, GLUL, GM2A, GMPPB, GMPR2, GMPS, GNA13, GNAI3, GNAS, GNB2, GNL2, GNL3, GNPDA1, GNPNAT1, GOLGA2, GOLGB1, GOLPH3, GORASP2, GOT1, GPD1L, GPD2, GPHN, GPHRB, GPX1, GRB2, GREB1, GRHL2, GRHPR, GRSF1, GRWD1, GSDME, GSR, GSTM3, GSTP1, GSTT2B, GSTZ1, GTF2F1, GTF2F2, GTF2I, GTF3C1, GTF3C2, GTF3C4, GTF3C5, GTPBP1, GUK1, GYG1, GYS1, H1-0, H1-10, HACD3, HARS2, HAT1, HCFC1, HDAC1, HDAC2, HDGF, HDHD3, HDHD5, HDLBP, HEATR6, HEBP1, HEXA, HEXB, HIBADH, HID1, HK2, HMGB1, HMGB3, HMGCL, HMGCS1, HMGN1, HNRNPA2B1, HNRNPA3, HNRNPF, HNRNPH2, HNRNPLL, HNRNPUL2, HOOK2, HPRT1, HSCB, HSD17B10, HSD17B12, HSD17B4, HSDL2, HSP90AB1, HSPA14, HSPA1B, HSPA4L, HSPA5, HSPB1, HTATIP2, HTATSF1, HYOU1, IAH1, IARS1, IARS2, IBA57, IDH2, IDH3B, IDI1, IFI16, IGBP1, IGF1R, IGF2BP2, IGF2R, IGSF3, IKBIP, IL18, ILK, ILKAP, IMPA1, IMPDH2, INPP4B, INPPL1, INTS3, IPO5, IPO9, IRF2BPL, IRF6, ISCU, ISG15, ISOC1, IST1, ISYNA1, ITGA3, ITGA6, ITGB1, ITGB4, ITPA, ITPK1, ITPR3, IVD, JPT2, JUP, KDM1A, KDM2A, KDSR, KIF23, KIFBP, KPNA2, KRI1, KRT18, KYAT3, L2HGDH, LACTB, LAD1, LAMB3, LAMC2, LAMP1, LAP3, LARP1, LARP4, LARP4B, LARS1, LASP1, LBR, LCLAT1, LCMT1, LDHA, LDHB, LDLR, LEO1, LGALS1, LGALS3, LGALS3BP, LIG1, LIG3, LIMA1, LIMS1, LIPA, LLGL2, LMAN1, LMAN2, LMCD1, LMNA, LMNB1, LMNB2, LNPEP, LOC102724594, LONP1, LPCAT1, LPP, LRATD2, LRPAP1, LRPPRC, LRRC40, LRRC47, LRRFIP1, LRSAM1, LSG1, LSM14B, LUC7L, LXN, LYAR, LYPLAL1, M6PR, MACF1, MAGED2, MAK16, MAN1A1, MAN1B1, MAN2A1, MAN2B1, MANF, MAP2K1, MAP2K3, MAP4, MAPK3, MAPK9, MARCHF5, MARCKSL1, MAT2A, MAT2B, MB, MBD3, MBOAT7, MCCC2, MCM2, MCM3, MCM4, MCM5, MCM6, MCM7, ME1, ME2, MEAK7, MEMO1, MEPCE, METTL1, MFGE8, MGMT, MGST3, MIA3, MICALL1, MIPEP, MISP, MKI67, MLEC, MMGT1, MMUT, MOB1A, MOB4, MOCOS, MOGS, MON2, MOV10, MPI, MRPL1, MRPL14, MRPL3, MRPL45, MRPS15, MRRF, MSH2, MSH6, MSI2, MSMO1, MSN, MT-ATP6, MT-CO2, MT-ND1, MTA1, MTCH1, MTHFD1, MTHFD1L, MTHFS, MTOR, MVP, MYDGF, MYEF2, MYG1, MYH10, MYH14, MYH9, MYL12A, MYL6, MYO1D, MYO1E, MYO6, NACC1, NAE1, NAGK, NAMPT, NAP1L1, NAPRT, NARS1, NAXE, NCLN, NCSTN, NDRG1, NDUFA10, NDUFAF2, NDUFAF3, NDUFAF4, NDUFB3, NDUFS4, NEBL, NELFA, NELFB, NELFCD, NENF, NFKB1, NFS1, NFU1, NHERF1, NHERF2, NHLRC2, NIPSNAP1, NIPSNAP2, NIT1, NKRF, NLN, NMD3, NME1, NNMT, NOL11, NOL3, NOL6, NONO, NOP56, NOP58, NOP9, NOSIP, NPC2, NPEPL1, NPEPPS, NQO1, NR2C2AP, NR2F2, NRBP1, NSDHL, NSF, NSFL1C, NSUN2, NT5C2, NT5C3A, NT5DC1, NT5E, NTMT1, NTPCR, NUCB1, NUCB2, NUDT1, NUDT19, NUDT21, NUFIP2, NUMA1, NUP210, NUP37, NUP54, NUTF2, NXF1, NXN, OAT, OCIAD2, OGDH, OGFR, OGT, OLA1, OPLAH, OSBPL8, OVCA2, OXA1L, OXCT1, OXSR1, P3H1, P4HA1, P4HA2, PABPC4, PACS1, PACSIN2, PAF1, PAFAH1B1, PAFAH1B2, PAFAH1B3, PAK1IP1, PAK2, PALLD, PAPSS2, PARD6B, PARP1, PARVA, PAWR, PAXX, PBK, PCBD1, PCBP1, PCBP2, PCCB, PCK2, PCLAF, PCMT1, PCNA, PCNP, PCYOX1, PCYT1A, PDCD6, PDCL3, PDE12, PDHA1, PDHB, PDHX, PDIA3, PDIA6, PDLIM4, PDLIM5, PDLIM7, PDS5A, PDS5B, PDXDC1, PDZK1, PEBP1, PEPD, PFDN4, PFDN5, PFDN6, PFKL, PFN2, PGAM5, PGM1, PGP, PGRMC1, PHGDH, PI4K2A, PIN4, PIP4K2A, PIP4K2C, PITHD1, PITRM1, PKP2, PKP3, PLAA, PLCB3, PLCG1, PLEC, PLIN3, PLOD1, PLOD2, PLPBP, PLS1, PLS3, PML, PMM2, PMVK, PNN, PNP, PODXL, POF1B, POFUT1, POLR1A, POLR1E, POLR2C, POLR2H, POP7, POR, PPAN, PPIC, PPIG, PPIL3, PPL, PPM1A, PPM1B, PPM1G, PPP1R13L, PPP1R18, PPP2R1A, PPP2R5C, PPP2R5E, PPP3CA, PPP4C, PPP4R1, PPP4R2, PPP4R3A, PPP5C, PPP6R3, PPT1, PRAF2, PRDX2, PRDX5, PREB, PREP, PREX1, PRKACA, PRKAR1A, PRKCD, PRKCI, PRKRA, PRMT3, PRNP, PROCR, PRORP, PRPF3, PRPF4, PRPF6, PRPF8, PRPSAP1, PRPSAP2, PRRC2C, PRXL2A, PSAT1, PSMA5, PSMB4, PSMB5, PSMB8, PSMD10, PSMD12, PSMD6, PSME1, PSME2, PSMG1, PSPC1, PSPH, PTBP3, PTER, PTGES3, PTGFRN, PTGR2, PTK2, PTPA, PTPN6, PTRH2, PTRHD1, PTTG1IP, PUM3, PUS1, PWP1, PYCARD, PYCR2, PYGB, QKI, QNG1, QTRT1, RAB10, RAB13, RAB18, RAB1A, RAB21, RAB22A, RAB25, RAB27B, RAB32, RAB34, RAB35, RAB38, RAB3D, RAB3GAP1, RAB3GAP2, RAB5B, RAB7A, RAB8A, RABGAP1, RABGGTA, RABL3, RACGAP1, RAD21, RAE1, RALA, RALY, RAP2C, RBBP4, RBBP7, RBM14, RBM17, RBM22, RBM25, RBM26, RBM3, RBM4, RBMX, RCOR1, RDX, REEP5, REEP6, RETSAT, REXO2, RFC2, RFC3, RFC5, RHOB, RHOG, RIC8A, RIDA, RIOX1, RMDN1, RMND1, RNF114, RNH1, RNPEP, ROCK2, RPF2, RPIA, RPL10, RPL10A, RPL11, RPL12, RPL13, RPL13A, RPL14, RPL15, RPL17, RPL18A, RPL21, RPL22L1, RPL23, RPL24, RPL27, RPL27A, RPL28, RPL29, RPL3, RPL30, RPL31, RPL32, RPL35, RPL36, RPL37A, RPL4, RPL5, RPL6, RPL7, RPL8, RPL9, RPRD2, RPS12, RPS15A, RPS27, RPS27A, RPS27L, RPS29, RPS3A, RPS4X, RPS6, RPS6KA1, RPS6KB1, RRAGC, RRBP1, RRM1, RRM2, RRM2B, RRP1, RRP7A, RRP9, RSL24D1, RTCA, RTF1, RTF2, RTRAF, S100A10, S100A2, S100A8, S100A9, S100P, SACK1H, SACM1L, SAP18, SAR1A, SARS2, SART1, SART3, SBDS, SCAMP2, SCARB2, SCD, SCIN, SCRN1, SCRN2, SCYL1, SCYL2, SDCBP, SDE2, SDF4, SDHB, SEC11A, SEC13, SEC14L2, SEC22B, SEC23B, SEC23IP, SEC24C, SEC24D, SEC61A1, SEC63, SELENBP1, SELENOF, SEPHS1, SEPTIN10, SEPTIN8, SERBP1, SERPINB5, SERPINB8, SERPINH1, SETD3, SETD7, SF3B3, SF3B5, SF3B6, SFN, SFXN2, SFXN3, SGTA, SH3GLB1, SH3GLB2, SH3PXD2B, SHC1, SHMT1, SHPK, SHTN1, SIN3A, SKIC2, SKIC3, SKIC8, SKP1, SLC12A2, SLC16A1, SLC16A3, SLC1A5, SLC25A10, SLC25A15, SLC25A22, SLC25A24, SLC25A5, SLC27A2, SLC27A3, SLC27A4, SLC30A1, SLC35B2, SLC38A2, SLC3A2, SLC44A1, SLC44A2, SLC4A1AP, SLC7A1, SLC7A5, SLIRP, SLK, SMAP1, SMARCA4, SMARCA5, SMARCC2, SMARCD2, SMC1A, SMC3, SMC4, SMS, SNRNP200, SNRPA1, SNRPB2, SNRPD3, SNRPE, SNRPG, SNX1, SNX6, SNX9, SOAT1, SOD1, SOD2, SON, SPART, SPC24, SPC25, SPG21, SPINT2, SPOUT1, SPR, SPRYD4, SPTBN1, SPTBN2, SPTLC2, SQLE, SQOR, SQSTM1, SRI, SRM, SRP54, SRP9, SRPK1, SRSF4, SRSF5, SRSF6, SRSF9, SSB, SSH3, SSR1, SSR4, STAG2, STAMBP, STARD10, STAT1, STAT3, STAT6, STAU1, STK24, STK26, STK39, STOM, STOML2, STRBP, STUB1, STX16, STX4, STX6, STXBP2, SUCLA2, SUGP2, SULT1A1, SULT2B1, SUN2, SUPV3L1, SYAP1, SYNE2, SYNGR2, SYNJ2BP, TACC2, TACO1, TACSTD2, TAF15, TAGLN, TALDO1, TATDN1, TAX1BP3, TBCB, TBK1, TCEA1, TCEAL4, TCF25, TCOF1, TCP1, TES, TFRC, TGFBI, THEM6, THNSL1, THOC1, THOC2, THOC3, THOC5, THOC6, THOP1, THUMPD3, TIMCC, TIMM29, TIMM44, TIPRL, TJP1, TJP2, TK1, TKFC, TLN1, TM9SF1, TM9SF2, TMA7, TMED1, TMED10, TMED3, TMED5, TMEM192, TMEM43, TMEM97, TMPO, TMSB4X, TMX1, TMX3, TNPO2, TNPO3, TNS4, TOLLIP, TOP2A, TOP2B, TP53I3, TPD52, TPD52L1, TPM1, TPP2, TRA2A, TRADD, TRAF2, TRAM1, TRIM16, TRIM24, TRIM28, TRIM29, TRIM33, TRIP13, TRMT1, TRMT112, TRMT1L, TRMT6, TRMT61A, TRNT1, TSFM, TSLIG3A, TSN, TSPAN13, TSPO, TSPYL5, TST, TSTD1, TTC1, TTC9C, TTLL12, TUBA4A, TUBB6, TUBG1, TUBGCP2, TWF1, TWF2, TXNL1, TXNRD1, TYMP, U2AF2, U2SURP, UAP1, UAP1L1, UBA3, UBE2C, UBE2G2, UBE2L3, UBE2N, UBE2O, UBE2V1, UBE2V2, UBE2Z, UBE3A, UBE4A, UBFD1, UBL4A, UBLCP1, UBQLN2, UBR4, UBTF, UBXN1, UCHL3, UFD1, UFL1, UGDH, UHRF1, UNC13D, UNC45A, UPF2, UPP1, UROD, USO1, USP15, USP32, USP39, USP5, USP8, UTP20, UTP25, VAMP8, VAPB, VARS1, VASP, VAV2, VBP1, VCL, VIM, VIPAS39, VMP1, VPS26B, VPS33B, VPS45, VPS4B, VTI1B, VWA8, WARS1, WDHD1, WDR12, WDR26, WDR5, WDR74, WFS1, XDH, XPNPEP1, XPO5, XPO7, XRN2, YAP1, YARS1, YBX3, YIPF3, YLPM1, YME1L1, YTHDC1, YWHAE, YWHAH, YWHAQ, YY1, ZC3H14, ZC3H15, ZC3HAV1, ZFPL1, ZMYND8, ZNF185, ZNF598, ZPR1, ZRANB2, ZYX

Column: 12935_2025_3955_MOESM4_ESM.xlsx-ST3-Unnamed_2
Genes (52): AHNAK, AP2B1, AP2M1, ASCC2, ASCC3, CNBP, CRIP2, CSRP1, DIS3, EIF1AX, EIF3B, EIF3C, EIF3E, EIF3I, EIF5B, EMG1, FXR1, HADHA, HADHB, HDLBP, IFI16, KIF5B, LARP4, LPIN1, LRRC47, LYAR, MCM5, MSI2, MTDH, NMT1, NSUN2, PAK4, PDCD4, PDIA5, PFKP, POLR1C, POLR2E, POP1, PRMT3, PURA, PXDN, RECQL, SND1, SUPT5H, TJP1, TJP2, TOP2B, TRIM25, TXLNA, UPF1, WDR12, ZRANB2
